Paper: PMC9213887 (part 4 of 4)
Source: Rummagene, which extracts columns of genes from supplementary tables. Genes are given as human symbols even where the study used another organism, and not in the table's order.

Column: Table2.XLSX-DESEq2_output_XG7-hgnc_symbol; Table2.XLSX-Overview-XG7
Caption: Click here for additional data file
Genes (2310): AARS2, AASDH, AASS, ABCA12, ABCA2, ABCA5, ABCA7, ABCB10, ABCB6, ABCD1, ABHD11, ABHD15, ABHD5, ABI1, ABRAXAS1, ACACB, ACAD10, ACAD9, ACADS, ACADSB, ACADVL, ACAP1, ACBD3, ACBD4, ACCS, ACOX3, ACP2, ACSM3, ACSS1, ACSS2, ACTA2, ACTB, ACTL8, ACTMAP, ACTR1B, ACTR2, ACY1, ACYP1, ADAM11, ADAM23, ADAM9, ADAMTS16, ADAMTSL4, ADCK5, ADD2, ADGRA2, ADGRB2, ADGRB3, ADM, ADM2, ADNP, ADSS1, AGA, AHCYL1, AIM2, AK7, AKAP8L, AKAP9, AKIRIN2, AKNA, AKR1A1, AKT3, ALDH16A1, ALDH1L2, ALDH6A1, ALDOC, ALG13, ALG3, ALG5, ALKBH8, ALOXE3, AMACR, AMDHD1, AMDHD2, AMH, AMMECR1, AMPD1, ANAPC16, ANAPC7, ANK2, ANKFN1, ANKIB1, ANKLE1, ANKMY2, ANKRD11, ANKRD13C, ANKRD18B, ANKRD28, ANKRD33B, ANKRD37, ANKRD46, ANKRD49, AOC2, AOC3, AP4M1, AP5B1, AP5S1, AP5Z1, APBA3, APBB2, APEX2, APLF, APOBEC3H, APOLD1, ARAP1, ARC, ARFGAP3, ARFIP2, ARFRP1, ARG2, ARHGAP26, ARHGAP29, ARHGAP4, ARHGDIB, ARHGEF17, ARHGEF3, ARHGEF39, ARHGEF40, ARID4B, ARID5B, ARL17A, ARL3, ARL5C, ARMH4, ARPC1A, ARSA, ARSG, ASAP3, ASB13, ASB14, ASB2, ASCC3, ASIC1, ASL, ASPM, ASS1, ATAD3C, ATF4, ATF6B, ATG2A, ATG9B, ATIC, ATM, ATP11B, ATP1A2, ATP2A3, ATP5F1A, ATP5IF1, ATP5ME, ATP6V0A1, ATP6V0A2, ATP6V0D1, ATP6V1E2, ATP8A1, ATP8B2, ATXN7L1, AURKB, AVEN, AVIL, AXIN2, AXL, B3GAT3, B3GNT4, B4GALNT1, B4GALNT4, B9D1, BAHD1, BAX, BBOF1, BBS1, BCAN, BCAP29, BCAS2, BCDIN3D, BCKDK, BCL2L13, BCLAF1, BDH1, BDNF, BGN, BHLHE40, BIN1, BIRC3, BIRC7, BIVM-ERCC5, BLK, BLNK, BLOC1S2, BMF, BMP6, BMPR2, BMS1, BOLA1, BOP1, BORCS5, BRD4, BRIP1, BRIX1, BRMS1, BRMS1L, BRPF1, BRPF3, BST2, BTBD18, BTBD19, BTBD8, BTD, BTG1, BTG2, BTN3A3, BYSL, C14orf119, C14orf132, C14orf93, C15orf40, C16orf86, C17orf58, C18orf54, C1QTNF6, C1RL, C1orf216, C1orf52, C21orf91, C2orf68, C3orf18, C5orf15, C6orf89, C8orf76, C9orf72, CA7, CA9, CACUL1, CAD, CADM1, CADPS2, CALCOCO1, CALML3, CAMK2G, CAMSAP3, CAND2, CAPN12, CARF, CARMIL2, CASKIN2, CASP1, CAT, CAV2, CBLL1, CBX1, CBX7, CCAR2, CCDC124, CCDC14, CCDC191, CCDC25, CCDC71, CCDC74B, CCDC80, CCDC86, CCDC9, CCM2L, CCNG2, CCPG1, CCR7, CCS, CCT6A, CD226, CD4, CD47, CD48, CD70, CD74, CD99L2, CDAN1, CDC14B, CDC25B, CDC42BPA, CDC5L, CDCA5, CDH3, CDIP1, CDK10, CDK13, CDK18, CDK5R1, CDK5RAP1, CDK5RAP2, CDK5RAP3, CDK9, CDKAL1, CDKN1C, CDKN2D, CDNF, CDPF1, CEACAM1, CEBPZ, CENPH, CENPI, CENPM, CENPT, CENPW, CEP104, CEP170B, CEP68, CEP72, CEP78, CEP85L, CERCAM, CES3, CFAP157, CFAP263, CFAP418, CFAP57, CFTR, CGGBP1, CGN, CGRRF1, CHAC1, CHAC2, CHCHD6, CHD1L, CHDH, CHKA, CHMP6, CHN2, CHRNB2, CHST11, CHTF18, CIITA, CINP, CIRBP, CISD2, CKS2, CLCN2, CLDN12, CLDN15, CLIC5, CLIP2, CLMB, CLMN, CLN8, CLOCK, CLP1, CLPB, CLTCL1, CLTRN, CLU, CLUH, CLYBL, CMTR1, CNDP2, CNOT8, COA5, COA7, COG6, COIL, COL21A1, COL4A3, COL4A4, COL6A1, COL6A2, COMMD10, COMMD3, COMMD7, COMMD9, COPS3, COPS4, COPS8, COPS9, COQ4, COQ6, COQ8B, CORO2A, COX10, COX16, COX20, COXFA4L2, CPAP, CPEB3, CPEB4, CPED1, CPLANE2, CPM, CPSF1, CPT1A, CPT2, CRAT, CREB3L4, CREB5, CREBBP, CREBZF, CREG1, CRELD1, CRK, CRLF1, CRLF2, CROT, CRYL1, CSE1L, CSGALNACT1, CSPG5, CSRP3, CSTF2, CTC1, CTH, CTIF, CTLA4, CTNNBIP1, CTNND1, CTSS, CUL2, CUL7, CUL9, CXCR3, CXCR4, CYB561A3, CYB561D1, CYB5D2, CYB5R1, CYB5R5, CYBC1, CYCS, CYFIP2, CYLC1, CYP26A1, CYP2E1, CYP2R1, CYP4F2, CYP4F3, CYP4V2, CYREN, CYSRT1, CYTIP, D2HGDH, DALRD3, DAPK2, DAXX, DBNL, DBR1, DCAF16, DCAF4L1, DCPH1, DDIT3, DDIT4, DDR1, DDX20, DDX21, DDX3X, DDX46, DDX5, DDX54, DDX59, DELE1, DENND2B, DENND4B, DEPDC5, DEPTOR, DESI1, DFFA, DGAT1, DGKG, DHDH, DHFR2, DHPS, DHRS1, DHRS4, DHRS4L2, DHTKD1, DHX16, DHX34, DHX38, DISP2, DLGAP1, DLK2, DMAC2L, DMBX1, DMC1, DMXL1, DNAH2, DNAI4, DNAJA1, DNAJA2, DNAJB12, DNAJB5, DNAJC2, DNAJC25, DNAJC30, DNAJC7, DNALI1, DNASE1L1, DNASE2, DNMBP, DNTTIP2, DOCK1, DOCK5, DOCK6, DOK1, DOK3, DPAGT1, DPP7, DPY19L3, DPY30, DRAM1, DRC9, DRG1, DSTYK, DTD2, DTX3L, DUS1L, DUSP12, DUSP18, DUSP22, DUSP3, DVL1, DYNC1LI2, DYNC2H1, DYNLL1, DYNLRB1, DYNLT2, DYNLT3, DZIP3, E4F1, EAF1, ECT2, EDA2R, EDEM1, EDEM2, EDEM3, EDN2, EEF1E1, EEF2K, EFNA3, EFNA4, EGR1, EHD1, EI24, EIF2AK2, EIF3H, EIF4B, EIF4E2, EIF4E3, EIF4ENIF1, ELF1, ELF3, ELFN1, ELL2, ELL3, ELOC, ELOF1, ELOVL1, EMC7, EMC8, EMD, EMID1, EML1, EML2, EML3, EN2, ENC1, ENDOD1, ENHO, ENO2, ENO3, ENOSF1, ENOX2, ENSA, EPB41L3, EPB41L5, EPG5, EPHA10, EPHA2, EPHA4, EPHA6, EPHB1, EPHX2, EPM2A, EPN2, EPOR, EPPK1, ERCC2, ERCC6L2, ERGIC2, ERI1, ERICH2, ERMAP, ERMN, ERN1, ERO1B, ERVV-2, ESRP1, ESS2, ETFA, ETFRF1, ETHE1, ETV3, ETV4, EVI2B, EXO5, EXOC3L1, EXOG, EXOSC10, EXOSC9, EXT1, F2RL3, FAAP100, FADS1, FAH, FAHD2A, FAM111A, FAM114A2, FAM120AOS, FAM120B, FAM13A, FAM149A, FAM167A, FAM168B, FAM234A, FAM32A, FAM76B, FAM81A, FAM86B1, FAM91A1, FANCA, FANCI, FARP1, FASN, FASTKD3, FAT1, FBF1, FBH1, FBLN1, FBXL2, FBXL4, FBXL6, FBXO17, FBXO24, FBXO27, FBXO3, FBXO34, FBXO38, FBXO44, FBXO48, FBXO9, FBXW5, FBXW8, FCHSD1, FCMR, FCSK, FDFT1, FDPS, FECH, FERMT3, FES, FEZ2, FGD4, FGFR1, FGFR2, FGFR4, FGFRL1, FHL2, FIBP, FIG4, FIGNL1, FILIP1, FITM2, FKBP5, FLII, FLOT1, FLRT1, FLT4, FLVCR1, FMC1-LUC7L2, FMNL3, FMR1, FNBP1, FNDC10, FNDC3A, FNDC3B, FNTB, FOS, FOXD4, FOXN4, FOXP3, FOXRED1, FPGS, FRAT1, FREM2, FRG2C, FRRS1, FRS2, FUBP1, FUOM, FUS, FXYD2, FZD2, FZD4, G6PC3, G6PD, GAA, GAB2, GABPB2, GABRA3, GABRG1, GADD45GIP1, GALK1, GALNT10, GALNT11, GALNT12, GALNT6, GARIN1A, GARNL3, GAS2, GASK1B, GATD3, GBA1, GBA2, GBGT1, GCAT, GCDH, GCK, GCN1, GDF11, GDF15, GEN1, GFM2, GFPT1, GFUS, GGCX, GHDC, GHR, GINS4, GJB5, GK, GLB1L, GLI4, GLIPR2, GLIS1, GLOD4, GLUD1, GLUD2, GLUL, GMFB, GMIP, GMPPA, GNAZ, GNB5, GNL2, GNPDA2, GOLGA4, GOPC, GOSR2, GOT1, GPAA1, GPATCH1, GPATCH2L, GPATCH3, GPBP1L1, GPC1, GPLD1, GPR108, GPR132, GPR137, GPR146, GPR15, GPR157, GPR161, GPR183, GPR19, GPR35, GPR63, GPRC5B, GPRC5D, GPX4, GRAMD1B, GRB10, GRHL3, GRIN2D, GRK2, GRK3, GSDMD, GSN, GSTA4, GSTCD, GSTM4, GSTZ1, GTF3C4, GTF3C6, GTPBP4, GUSB, GXYLT2, GYS1, GZMA, GZMB, H1-10, H1-4, H2BC12, H2BC21, H6PD, HACD2, HACD4, HADHA, HADHB, HAPLN3, HAUS4, HAUS5, HDAC11, HDAC2, HDAC6, HDDC3, HDHD2, HEBP1, HEMK1, HERC2, HERC4, HERC5, HES1, HES2, HES6, HEXA, HFE, HGH1, HIBADH, HID1, HIF1AN, HILPDA, HIPK2, HIVEP3, HLA-A, HLA-DMB, HLA-DPA1, HLA-DPB1, HLA-DQB1, HLA-DRA, HLA-DRB1, HLA-DRB5, HLA-E, HLCS, HMBS, HMGB1, HMGB3, HMGCL, HMGXB3, HOMEZ, HOOK2, HOOK3, HOXC13, HP1BP3, HPCAL4, HPS3, HPS5, HRK, HS1BP3, HS3ST3A1, HS3ST3B1, HSBP1L1, HSCB, HSD11B2, HSD17B8, HSD3B7, HSPA12A, HSPA4L, HSPA8, HSPB1, HTT, ICA1, IDH1, IDS, IFI35, IFNG, IFRD1, IFT140, IFT172, IFT56, IFT80, IGF2BP2, IGF2BP3, IGFBP3, IGFBP4, IGFL2, IK, IKBKB, IKBKE, IL12RB2, IL17RB, IL18BP, IL1RAP, IL21R, IL2RB, IL32, IL4R, IMPA2, INAFM1, INHBC, INHBE, INO80B, INO80E, INSIG1, INSIG2, INTS1, IP6K1, IPO9, IQGAP3, IQSEC3, IRAK1, IRAK4, IRF6, ISCU, ISYNA1, ITGA2, ITGA3, ITGA7, ITGAL, ITGB5, ITGB7, ITM2C, ITPKA, ITPKC, ITPR1, ITPR3, IVD, IVNS1ABP, JAG1, JAK2, JAZF1, JCAD, JMJD4, JMJD6, JOSD2, KANK3, KATNB1, KATNIP, KAZALD1, KBTBD6, KCNAB2, KCNJ14, KCNK1, KCNK6, KCNK7, KCNN3, KCNN4, KCNS1, KCNS3, KCTD12, KCTD17, KDELR3, KDM4C, KDM4E, KDM6B, KDM7A, KDSR, KIAA0319L, KIAA0513, KIAA0930, KIAA1671, KIAA1958, KICS2, KIF19, KIF21B, KIF24, KIF26B, KIF3C, KIF5C, KIFC2, KISS1R, KITLG, KIZ, KLF11, KLF15, KLF7, KLHDC10, KLHL11, KLHL22, KLHL25, KLHL29, KLHL32, KNTC1, KPNA1, KRABD3, KREMEN2, KRIT1, KRT17, KRT81, KRT86, KTI12, KYAT1, L3HYPDH, LAMTOR3, LAPTM4A, LAPTM5, LARGE2, LARP1, LARS1, LATS1, LCA5L, LCE1B, LCE1C, LCE1E, LCE1F, LDLR, LEPR, LETMD1, LHPP, LIAT1, LIF, LIG1, LIMD1, LINS1, LLGL1, LLPH, LMBRD2, LMF2, LNPK, LONP2, LONRF1, LPIN2, LRG1, LRIG1, LRIG2, LRP1, LRP4, LRRC20, LRRC23, LRRC28, LRRC3, LRRC41, LRRC45, LRRC75B, LRRCC1, LRRFIP1, LRRK1, LRSAM1, LRTOMT, LSM3, LTAP1, LUC7L3, LURAP1L, LY6G5B, LY96, LYAR, LYPD3, LYRM7, LYSMD4, MAD2L1BP, MAF, MAGEA12, MAGEA3, MAGEA6, MAGEB3, MAML3, MAN1B1, MAN2B1, MAN2B2, MAN2C1, MANBA, MANEA, MAP1B, MAP2K5, MAP3K12, MAP4K1, MAPDA, MAPK11, MAPK12, MAPKAPK3, MAPRE1, MAPT, MATR3, MAVS, MBD3, MBLAC2, MCCC1, MCEE, MCM3AP, MCM8, MCUB, MCUR1, MDM2, ME2, MED12, MED12L, MED17, MED19, MED26, MED29, MED6, MEGF8, MELK, MELTF, MEMO1, MEN1, METTL23, METTL25B, METTL27, METTL2A, METTL3, METTL8, METTL9, MEX3A, MFAP1, MFSD6, MGST2, MICAL1, MIMS2, MINK1, MIPEP, MISP, MKS1, MKX, MLYCD, MMAB, MMADHC, MMP17, MMS19, MOCS1, MOK, MORC4, MORF4L2, MORN1, MOSPD2, MPHOSPH10, MPI, MPP2, MPP7, MPST, MR1, MREG, MRFAP1, MRPL2, MRPL27, MRPL32, MRPL35, MRPL47, MRPL48, MRPL49, MRPS11, MRPS16, MRPS18A, MRPS23, MRPS25, MRTO4, MSH5, MSRB1, MSX2, MT2A, MTA1, MTERF2, MTG1, MTHFR, MTM1, MTMR11, MTMR7, MTPN, MTR, MTRES1, MTRFR, MTSS1, MTURN, MUC13, MUC21, MUTYH, MVB12B, MVD, MX1, MXRA8, MYADM, MYCN, MYEOV, MYLK, MYLK3, MYO18A, MYO18B, MYO5A, MZB1, NAA15, NAAA, NAB2, NACC2, NAF1, NAGA, NAGLU, NALF2, NAPB, NAPRT, NAV3, NBEAL2, NCKAP1, NCKAP5L, NCKIPSD, NCR3LG1, NDC80, NDN, NDOR1, NDRG1, NDUFAB1, NDUFAF2, NDUFAF5, NDUFAF6, NDUFAF7, NDUFV1, NDUFV2, NDUFV3, NECAB3, NECTIN3, NECTIN4, NEIL3, NEK11, NEK8, NELL2, NEMP2, NES, NEU1, NEU3, NEUROD4, NFE2L3, NFKB2, NFKBIB, NFU1, NGDN, NGLY1, NHSL1, NIPSNAP1, NIT1, NKX2-5, NLRC4, NLRC5, NLRP1, NLRP6, NMD3, NME3, NMNAT1, NMUR1, NOL10, NOL11, NOL7, NOM1, NONO, NOP16, NOP58, NOTCH1, NOTUM, NPC1, NPIPB4, NPIPB6, NPLOC4, NPM3, NPTX1, NR6A1, NRAS, NRBP2, NRCAM, NRDC, NREP, NRG3, NRIP1, NRN1, NRSN2, NSA2, NSRP1, NSUN4, NSUN5, NSUN6, NT5C1A, NT5M, NUCB1, NUDT11, NUDT2, NUDT7, NUDT8, NUGGC, NUP50, NUPR1, NXPH4, OARD1, OASL, OBSCN, OCIAD1, OGA, OGG1, OLA1, OLFM2, OMA1, OPLAH, OPN3, ORAI2, ORAI3, ORC2, ORC5, ORMDL2, OSBPL1A, OSBPL6, OSGIN1, OSTM1, OXLD1, OXSM, P2RX1, P2RX4, P2RY11, P2RY6, P3H1, P3H4, P4HB, PABPN1, PACS1, PACS2, PACSIN1, PAF1, PAFAH1B1, PAK4, PALD1, PAM16, PAN2, PANK4, PAPPA, PAPSS1, PAQR8, PARD6B, PARP10, PARP2, PARP9, PARPBP, PASK, PATL1, PAXX, PBX2, PCBP3, PCDH8, PCDHA6, PCED1A, PCGF3, PCK2, PCMTD1, PCOLCE2, PCSK5, PDCD11, PDCL3, PDE5A, PDGFB, PDGFC, PDK1, PDK3, PDLIM3, PDZD7, PEDS1-UBE2V1, PELI3, PERM1, PERP, PEX1, PEX10, PEX19, PEX26, PFAS, PFDN1, PFDN2, PFKFB3, PFKFB4, PFKL, PFKM, PGAP2, PGAP6, PGBD5, PGF, PGPEP1, PHF1, PHF19, PHF21A, PHF7, PHKA2, PHLDA1, PHLDA3, PHOSPHO1, PHPT1, PI4KA, PIEZO1, PIGN, PIGP, PIGQ, PIGV, PIK3C2B, PIK3CA, PIK3CD, PIK3IP1, PIN4, PIP4K2C, PIR, PITPNM1, PITRM1, PKD1, PKD2, PKN3, PKP3, PKP4, PLA2G6, PLAAT2, PLAC8, PLAGL1, PLAGL2, PLBD2, PLCD1, PLCD4, PLCG1, PLCG2, PLCL2, PLCXD1, PLD2, PLD3, PLD6, PLEKHA1, PLEKHA3, PLEKHF1, PLEKHG4, PLEKHN1, PLEKHO2, PLGRKT, PLIN4, PLK2, PLK4, PLOD1, PLOD3, PLP2, PLPP5, PLXNA3, PLXND1, PMAIP1, PNKP, PNO1, PNRC2, POGLUT1, POLA1, POLD3, POLD4, POLDIP3, POLL, POLR1F, POLR2C, POLR2E, POLR2K, POLR3E, POP5, PORCN, PPARA, PPARGC1B, PPCDC, PPDPF, PPID, PPIH, PPIL2, PPIP5K1, PPM1D, PPOX, PPP1R11, PPP1R16A, PPP1R3D, PPP3CB, PPP4R3A, PPP6C, PPP6R2, PRAMEF1, PRAMEF12, PRAMEF14, PRAMEF2, PRAMEF7, PRAMEF8, PRAMEF9, PRCC, PREX1, PRF1, PRICKLE3, PRIMPOL, PRKAB2, PRKAG1, PROSER3, PRP4K, PRPF19, PRPF3, PRPF38B, PRPF39, PRPSAP1, PRR13, PRRC2B, PRRG4, PSD4, PSKH1, PSMA3, PSMB4, PSMB8, PSMB9, PSMC3, PSMC3IP, PSMC6, PSMD11, PSMD6, PSME3, PSME3IP1, PSPH, PTAFR, PTCD1, PTCD3, PTDSS2, PTEN, PTGER4, PTGR3, PTK2B, PTOV1, PTPDC1, PTPN14, PTPRF, PTPRN2, PTRH2, PUS1, PUS10, PUS7, PUSL1, PXMP4, PXT1, PYCR1, PYCR3, PYGB, PYGL, PYGO2, PYHIN1, PYROXD1, PYURF, QPCTL, QPRT, QRICH1, QSOX1, QTRT1, R3HDM2, R3HDM4, RAB11FIP4, RAB14, RAB23, RAB24, RAB26, RAB31, RABAC1, RABL2A, RABL2B, RAC1, RAD18, RAD51C, RADIL, RALGAPA1, RAMAC, RAMACL, RANBP3, RAP1GDS1, RAP2A, RASAL1, RASAL3, RASGRP3, RASSF3, RBBP9, RBFA, RBM18, RBM39, RBM42, RBM43, RBM4B, RBM7, RCBTB1, RCCD1, RCN3, RCOR3, RDH10, RDH11, RDX, RECK, RECQL5, REEP1, REEP6, RELL2, RELN, RELT, REPS1, RETREG2, RETSAT, REX1BD, RFC2, RFFL, RFK, RFNG, RFPL4A, RFPL4AL1, RFPL4B, RFT1, RFTN2, RFX5, RFXANK, RGPD2, RGS1, RGS3, RGS5, RHNO1, RHOC, RHOQ, RIC8A, RIMKLA, RIMKLB, RIMS3, RIMS4, RINL, RIOK2, RLF, RMI2, RMND5B, RNF11, RNF122, RNF146, RNF148, RNF150, RNF157, RNF169, RNF170, RNF19B, RNF213, RNF215, RNF216, RNF220, RNF32, RNF44, RNF8, RNMT, RNPC3, RNPEPL1, RPAP1, RPF2, RPIA, RPL36, RPL38, RPL41, RPLP1, RPP25L, RPP40, RPS19BP1, RPS27L, RPS6KA2, RPS6KB1, RPS6KB2, RPS6KL1, RPUSD3, RRAD, RRM2B, RRN3, RRP15, RRP36, RRP7A, RSAD1, RSPH1, RSPH3, RSPH9, RTEL1, RTL10, RTL9, RTN4RL2, RTTN, RUSF1, RWDD1, RWDD2A, RYR3, S100PBP, S1PR2, SAC3D1, SAGE1, SARAF, SART3, SAT1, SATB2, SAXO6, SBDS, SCARB1, SCML2, SCRN1, SCRN2, SDHAF4, SDK1, SDK2, SECISBP2, SEH1L, SEL1L, SELENOH, SELENON, SEMA3F, SEMA3G, SERPINE1, SERTAD1, SESN1, SETBP1, SETD2, SETD4, SETD9, SF1, SF3A1, SF3A3, SF3B1, SF3B2, SF3B4, SFI1, SFN, SFPQ, SFR1, SFSWAP, SFXN2, SFXN4, SGF29, SGMS1, SH2D2A, SH2D3C, SH3PXD2B, SH3RF1, SH3YL1, SHKBP1, SHMT1, SHMT2, SHPRH, SIGLEC10, SIK1, SIL1, SIPA1L1, SIRPA, SIRT3, SIRT5, SIVA1, SIX2, SKA1, SKI, SKIC2, SLAMF7, SLC11A2, SLC15A2, SLC15A4, SLC16A13, SLC1A4, SLC20A1, SLC22A4, SLC24A1, SLC25A11, SLC25A25, SLC25A33, SLC25A35, SLC25A37, SLC25A39, SLC25A40, SLC25A43, SLC25A45, SLC26A2, SLC27A1, SLC29A2, SLC2A3, SLC2A4, SLC2A5, SLC30A1, SLC30A3, SLC30A6, SLC30A9, SLC34A2, SLC35A3, SLC35F1, SLC37A1, SLC38A10, SLC39A1, SLC41A1, SLC41A2, SLC43A1, SLC43A3, SLC44A1, SLC48A1, SLC4A7, SLC50A1, SLC66A3, SLC67A1, SLC6A6, SLC6A9, SLC71A1, SLC7A11, SLC8B1, SLC9A8, SLC9D1, SLF2, SLFN5, SLITRK6, SMARCD1, SMARCD2, SMC5, SMCHD1, SMG9, SMIM14, SMIM19, SMIM20, SMIM45, SMN1, SMNDC1, SMUG1, SNAPC2, SNCB, SNIP1, SNRNP70, SNRPD3, SNRPG, SNTB1, SNW1, SNX33, SOD2, SOHLH2, SORCS2, SORD, SOST, SPACA3, SPACDR, SPATA20, SPATA2L, SPATA6, SPATA7, SPCS2, SPDYA, SPECC1L, SPG11, SPIN3, SPIRE1, SPMIP3, SPMIP4, SPMIP9, SPN, SPOCK1, SPPL2B, SPTB, SPTBN2, SPTLC1, SPTLC2, SRD5A1, SRD5A3, SREBF1, SREK1IP1, SRGAP1, SRGAP3, SRP54, SRPK1, SRPK2, SRSF10, SRSF2, SRSF3, SRSF5, SS18, SSB, SSBP2, SSH3, SSU72, ST3GAL1, ST6GAL1, ST6GALNAC3, ST6GALNAC4, ST8SIA2, STAC, STAM, STARD3, STARD8, STAT2, STAT5B, STAT6, STC2, STING1, STK10, STK11, STK16, STK25, STK33, STK4, STN1, STOM, STOX1, STOX2, STRAP, STX16, STX17, STXBP1, STXBP6, SUFU, SULF1, SULF2, SUMO2, SUPT5H, SUV39H2, SYMPK, SYNM, SYT11, SYVN1, SZRD1, SZT2, TAB1, TAF13, TAF15, TAF1A, TAF1C, TAF1D, TAF5, TAF6, TAF8, TALDO1, TANGO2, TAOK1, TAOK3, TAPBP, TARBP1, TATDN3, TBC1D9B, TBX3, TCAP, TCEA2, TCEA3, TCIRG1, TCP11L2, TCTN3, TEAD1, TECPR2, TEDC1, TENT5A, TEP1, TET3, TEX22, TFE3, TFIP11, TGFB3, TGS1, THAP3, THAP5, THAP6, THAP9, THBS3, THEM4, THNSL1, THOC1, THOC5, THOC6, THPO, THSD1, THTPA, THUMPD1, TIA1, TIMELESS, TIMM17A, TIMMDC1, TIPE1, TIPE2, TIPIN, TK2, TKFC, TLE2, TLE6, TLL2, TLN2, TLNRD1, TM7SF2, TM7SF3, TMA7, TMBIM4, TMC6, TMC8, TMCC1, TMCO4, TMED4, TMED9, TMEM102, TMEM106B, TMEM106C, TMEM107, TMEM11, TMEM120A, TMEM128, TMEM129, TMEM140, TMEM141, TMEM143, TMEM158, TMEM161A, TMEM165, TMEM168, TMEM187, TMEM198, TMEM205, TMEM218, TMEM230, TMEM231, TMEM250, TMEM254, TMEM256, TMEM260, TMEM38A, TMEM42, TMEM44, TMEM53, TMEM59, TMEM60, TMEM62, TMEM65, TMEM69, TMEM70, TMEM81, TMEM86A, TMEM8B, TMEM94, TMOD1, TMT1A, TMTC1, TMTC3, TMTC4, TNC, TNFRSF10B, TNFRSF10C, TNFRSF8, TNIK, TNRC6A, TOGARAM1, TONSL, TOP3B, TOR1A, TOR2A, TOR4A, TPCN1, TPCN2, TPGS2, TPO, TPP1, TPP2, TPRA1, TPRN, TRA2B, TRABD, TRABD2A, TRADD, TRAF1, TRAF5, TRAPPC2, TRAPPC6B, TRDMT1, TREM1, TREML2, TRIAP1, TRIM14, TRIM21, TRIM22, TRIM37, TRIM43, TRIM43B, TRIM48, TRIM49, TRIM49B, TRIM49C, TRIM51, TRIM62, TRIM64B, TRIM65, TRIM66, TRIOBP, TRIP10, TRIP6, TRMT1L, TRMT2B, TRMT61B, TRNAU1AP, TRNT1, TRPM1, TRPM8, TRPT1, TRPV2, TSC22D3, TSEN54, TSPAN17, TSPAN4, TSSC4, TST, TTC21B, TTC38, TTC39A, TTC7A, TTC8, TTF2, TTK, TTLL1, TTLL7, TTPAL, TUBB2A, TUBB2B, TUBB4A, TUBB6, TUBGCP4, TUBGCP6, TWF1, TWF2, TXNDC12, TXNRD3, TYK2, TYW1, U2AF1, U2SURP, UACA, UBA1, UBE2V1, UBE2V2, UBE2Z, UBE3B, UBXN4, UCK1, UCP2, UFL1, UGDH, UGT2B17, ULBP1, ULK1, ULK3, UNC119B, UNC13A, UNC13C, UPF3A, UPP1, UPRT, UQCC1, UQCC2, UQCC4, USO1, USP11, USP13, USP15, USP20, USP25, USP28, USP39, USP45, USP47, USP51, USPL1, UST, UTP14A, UTP15, UTP18, UTP4, VANGL2, VARS1, VARS2, VBP1, VDAC2, VEGFB, VGF, VILL, VLDLR, VMP1, VPS11, VPS13B, VPS13C, VPS13D, VPS16, VPS37A, VPS37B, VPS41, VPS52, VPS9D1, VRK2, VRK3, VSIG10L, VTA1, VTI1A, VWDE, WASHC2C, WASHC5, WBP2, WDHD1, WDR11, WDR13, WDR19, WDR24, WDR25, WDR31, WDR55, WDR59, WDR6, WDR77, WFIKKN1, WHAMM, WIPI1, WNT8B, WRN, WT1, WTAP, XCR1, XPC, XPNPEP1, XPNPEP3, YAF2, YEATS2, YIPF1, YJU2, YME1L1, YPEL1, YRDC, YTHDF1, YWHAH, ZBED3, ZBTB25, ZBTB32, ZBTB38, ZBTB47, ZC3H11A, ZC3H12C, ZC3H6, ZC3H7A, ZCCHC10, ZCCHC14, ZCCHC17, ZCCHC24, ZCCHC7, ZCCHC9, ZDHHC14, ZDHHC2, ZDHHC24, ZDHHC4, ZDHHC6, ZDHHC8, ZFC3H1, ZFP62, ZFP69, ZFP90, ZFTRAF1, ZFYVE19, ZGPAT, ZHX3, ZIC5, ZMAT3, ZMPSTE24, ZNF117, ZNF135, ZNF138, ZNF177, ZNF181, ZNF185, ZNF189, ZNF202, ZNF212, ZNF215, ZNF233, ZNF25, ZNF253, ZNF260, ZNF263, ZNF275, ZNF276, ZNF281, ZNF285, ZNF296, ZNF300, ZNF32, ZNF320, ZNF345, ZNF347, ZNF354A, ZNF397, ZNF404, ZNF41, ZNF420, ZNF426, ZNF428, ZNF43, ZNF446, ZNF454, ZNF480, ZNF500, ZNF506, ZNF510, ZNF512B, ZNF514, ZNF516, ZNF558, ZNF559-ZNF177, ZNF583, ZNF605, ZNF606, ZNF619, ZNF623, ZNF627, ZNF641, ZNF654, ZNF672, ZNF680, ZNF681, ZNF691, ZNF70, ZNF704, ZNF708, ZNF718, ZNF721, ZNF723, ZNF729, ZNF736, ZNF747, ZNF790, ZNF814, ZNF85, ZNF875, ZNF880, ZNF883, ZNF93, ZNF98, ZNHIT6, ZRANB2, ZRANB3, ZSCAN4, ZSWIM1, ZSWIM4, ZSWIM8, ZSWIM9, ZW10, ZXDC, ZYG11A

Column: Table1.XLSX-prognostic_genes_TT_cohort-Name
Caption: Click here for additional data file
Genes (258): APEX2, ASXL1, ATM, ATP23, ATR, ATRIP, ATRX, ATXN3, AURKA, AURKB, BARD1, BAX, BAZ1A, BAZ1B, BAZ2A, BAZ2B, BLM, BPTF, BRCA1, BRD1, BRD3, BRD4, BRD7, BRD8, BRIP1, BRPF1, BRWD1, CBX1, CBX3, CBX4, CBX5, CBX6, CBX7, CDC25A, CDC25C, CDKN1A, CDYL, CETN2, CHD4, CHD5, CHD7, CHD9, CHEK1, CHEK2, CIITA, CLOCK, CREBBP, CRY1, CSNK2A2, CTBP1, CTBP2, DCLRE1C, DDX1, DDX10, DDX11, DDX17, DDX18, DDX19A, DDX21, DDX23, DDX25, DDX28, DDX31, DDX39A, DDX42, DDX46, DDX49, DDX50, DDX52, DDX55, DDX56, DHX15, DHX30, DHX9, DMC1, DNA2, DNMT1, DNMT3A, DNMT3B, DOT1L, ELP3, ERCC1, ERCC2, ERCC4, ERCC5, ERCC8, ESCO1, ESCO2, EXO1, EZH1, EZH2, FANCA, FANCB, FANCD2, FANCF, FANCI, FANCL, FANCM, FEN1, GADD45G, GTF3C4, H2AX, HAT1, HDAC1, HDAC10, HDAC2, HDAC5, HDAC6, HDAC7, HDAC8, HDAC9, HELB, HELLS, HELQ, HELZ2, IDH1, IDH2, ING1, ING2, ING3, ING5, INTS6L, KAT2A, KAT2B, KAT5, KAT8, KDM1A, KDM2A, KDM3B, KDM4B, KDM4C, KDM5A, KDM5B, KDM6A, KDM6B, KMT2A, KMT2B, KMT2C, KMT2D, KMT5A, KMT5B, KMT5C, LIG3, MBD1, MBD2, MBD3, MBD4, MCPH1, MDC1, MECP2, MPG, MRE11, MSH2, MSH6, MTA1, MUTYH, MYSM1, NAB2, NBN, NCOA1, NCOA2, NCOA3, NCOA6, NEIL2, NEIL3, NEK6, NSD1, NSD2, OGG1, PAK1, PARP1, PARP2, PARP3, PBRM1, PCGF1, PCGF2, PCGF3, PCGF5, PCNA, PHC1, PHC2, PHF1, PHF2, PHF21A, PHF3, PHF6, PHF7, PHF8, PIF1, PMS1, POLD1, POLD2, POLD3, POLD4, POLE, PRDM2, PRKDC, PRMT1, PRMT2, PRMT5, RAD1, RAD17, RAD18, RAD21, RAD23A, RAD23B, RAD50, RAD51, RAD51C, RAD51D, RBBP8, RECQL, RECQL4, RECQL5, REV1, RFC1, RIF1, RING1, RMI1, RNF168, RNF8, RPA3, RPS6KA3, SETD2, SETD3, SETD4, SETDB1, SETDB2, SMARCA2, SMARCA4, SMC1A, SMUG1, SMYD1, SMYD2, SMYD3, SUMO1, SUV39H1, SUV39H2, SUZ12, TAF1, TDG, TET2, TOP3A, TOPBP1, TP53, TP73, TREX1, UBE2A, UBE2B, UNG, USP16, USP21, USP22, XPC, XRCC4, XRCC5, XRCC6, ZMYND8

Column: Table1.XLSX-prognostic_genes_HM_cohort-Name
Caption: Click here for additional data file
Genes (91): ARID1A, ATF2, AURKA, AURKB, BARD1, BLM, BRD7, BRIP1, BRPF3, BRWD1, CBX5, CDKN1A, CHD5, CHD9, CHEK1, CSNK2A2, CTBP2, DCLRE1C, DDX17, DDX24, DDX28, DDX3X, DDX4, DDX49, DHX30, DNA2, DNMT3A, EED, ERCC1, ESCO2, EXO1, EZH2, FANCB, FANCF, FANCI, FANCM, FEN1, GADD45G, HDAC3, HDAC8, HDAC9, HELB, HELLS, HELQ, HFM1, ING1, KDM4A, KDM5A, KDM5B, KMT2C, LIG3, MBD3, MGMT, MSH2, NBN, NEK6, NSD2, PARP2, PBRM1, PCGF2, PCGF5, PCNA, PHF21A, PHF6, PHF8, PIF1, PMS1, POLD3, PPM1D, PRDM2, PRMT2, PRMT5, RAD1, RAD18, RAD21, RAD51, RAD51C, RAD54L, RBBP8, RIF1, RMI1, RPA3, RPS6KA3, SETD4, SMC1A, SPEN, SUV39H1, SUV39H2, SUZ12, TET1, USP21

Column: Table1.XLSX-common_prognostic_genes-Name
Caption: Click here for additional data file
Genes (61): AURKA, AURKB, BARD1, BLM, BRD7, BRIP1, CBX5, CDKN1A, CHD5, CHD9, CHEK1, CSNK2A2, CTBP2, DNA2, DNMT3A, ERCC1, ESCO2, EXO1, EZH2, FANCB, FANCF, FANCI, FANCM, FEN1, GADD45G, HDAC9, HELB, HELLS, ING1, KDM5B, KMT2C, LIG3, MSH2, NBN, NEK6, PARP2, PCGF5, PCNA, PHF21A, PHF6, PHF8, PIF1, PMS1, POLD3, PRDM2, PRMT2, PRMT5, RAD1, RAD18, RAD21, RAD51, RAD51C, RBBP8, RIF1, RMI1, RPA3, SMC1A, SUV39H1, SUV39H2, SUZ12, USP21

Column: Table3.XLSX-Overview-JJN3
Caption: Click here for additional data file
Genes (103): ABHD14B, AKR1A1, ANKZF1, AP1B1, ARHGEF12, ATF6B, ATIC, ATP13A2, ATP5F1D, BLTP2, C11orf98, CDCA5, CGGBP1, CIAO1, CLPP, CLPTM1L, DCXR, DGKZ, DPP7, EIF4A1, EIF4E, EIF6, ELOVL6, ENKD1, FAM32A, FASN, FBXW5, FXR1, GMFG, GPAA1, GRINA, HGH1, HMGA1, HSPH1, IDH3G, IRAK1, ITGAL, KNSTRN, MAF1, MBD1, MFSD12, MLST8, MPDU1, MRPL4, MRPL53, MRPS12, MRPS24, MZB1, NADK, NAPRT, NGLY1, NUDT22, PIEZO1, PNKP, POLR1H, PPDPF, PPP1R35, PRP4K, PRRC2A, PRRC2C, PSMB10, PSMB4, PSMD11, PTOV1, PYCR1, RBM10, RFC4, RNF126, RPL10, RPL24, RPL31, RPL36, RPS2, RPS27A, RUFY3, SCAMP3, SCRIB, SETDB1, SLC25A11, SLC25A3, SLC39A4, SLC75A1, SMPD2, SNX17, SRPK1, TAF10, TAF15, TAF1D, TAPBP, TNFRSF18, TOMM40, TONSL, TRAF7, TRPT1, UBE2G2, UBR5, VARS1, VPS25, VPS28, WBP1, ZNF226, ZRANB2, ZWINT

Column: Table3.XLSX-Overview-OPM2
Caption: Click here for additional data file
Genes (161): ABHD14B, ABHD17A, ACIN1, ACTR1B, AKAP8L, ANTKMT, AP1B1, APEX1, ARF6, ARHGEF12, ARL6IP4, ATIC, ATP5F1D, AUP1, BCL2L12, C11orf98, CAV1, CCNI, CDCA5, CDK10, CGGBP1, CIAO1, CLPTM1L, COA6, COLGALT1, COMMD3-BMI1, CSAG1, CSNK1E, CSTF3, CTAG2, CTNNB1, CUTC, DENND4B, DGKZ, DNAJC4, DONSON, EIF4A1, EIF4E, EIF6, ELOVL6, ENKD1, FAM32A, FAM3A, FARP1, FASN, FBH1, FBXW5, FDPS, FGFR3, GCN1, GLS, GMFG, GRINA, GRSF1, HELLS, HMGA1, HNRNPC, HNRNPL, HP1BP3, IRAK1, KNSTRN, LIME1, MAF1, MAP4K1, MATR3, MBD1, MLEC, MORF4L2, MPDU1, MRPL4, MRPL53, MRPS12, MVD, MYBL1, MYBPC2, MZB1, NABP2, NADK, NBEAL1, NFATC2IP, NGLY1, NGRN, NONO, NOP2, NOP53, NOP56, NSD2, NUDT22, PAXX, PIEZO1, PLD4, PLPP5, PPDPF, PPP1R35, PRRC2A, PRRC2C, PSENEN, PSMB10, PTK2B, PYCR1, RAB24, RANGRF, RAVER2, RBM10, RCC1, RESF1, REX1BD, RNF126, RPL10, RPL13, RPL23A, RPL24, RPL31, RPS11, RPS2, RPS27, RPS27A, RPS8, SAFB2, SCAMP3, SDF4, SGSM3, SLAMF7, SLC25A11, SLC25A28, SLC25A3, SLC38A10, SLC38A5, SLC75A1, SLC7A6, SMPD2, SNW1, SNX17, SRPK1, STING1, SUV39H2, TAF10, TAF1C, TAF1D, TEDC1, TES, THAP5, TIMM17B, TINF2, TOMM40, TRABD, TRAF7, TRIP12, TRIR, TRPT1, TUFM, U2SURP, UAP1, UBAP2L, UBE2G2, UQCC4, VARS1, VPS51, WBP1, ZBTB35, ZRANB2

Column: Table3.XLSX-Overview-XG7
Caption: Click here for additional data file
Genes (214): ABHD14B, ACAP1, ACIN1, ACO2, ACTB, ACTG1, ACTR1B, AFMID, AKAP8L, ANAPC16, ANAPC7, ANKZF1, AP1B1, ARF6, ARFIP2, ARHGAP4, ARHGEF12, ARHGEF2, ATF4, ATF6B, ATG2A, ATIC, ATP8B2, BLTP2, CCNI, CDC123, CDCA5, CDCA8, CGGBP1, CHD1L, CHD3, CHD4, CHKB, CHMP2A, CIAO1, CLPP, CLPTM1L, CLUH, CSNK1E, CSTF3, CUTC, DAP3, DENND4B, DGKZ, DPP7, EEF1D, EIF2D, EIF3A, EIF3B, EIF4A1, EIF5A, EIF6, EML2, F12, FASN, FBXW5, FDPS, FEN1, FLAD1, FNBP1, GCN1, GLG1, GLS, GMFG, GNAS, GPC1, GRINA, GYS1, HELLS, HGH1, HMGA1, HNRNPA2B1, HNRNPD, HNRNPL, HNRNPUL1, HTT, IARS1, IFI16, IFRD2, IL32, INPP5F, IRAK1, ITPR3, KAT8, L3MBTL2, LAMP1, LARGE2, LDLR, LETMD1, LRPPRC, LSS, MAF1, MAP4K1, MAP7D1, MFNG, MFSD11, MFSD12, MIB2, MICAL1, MLLT6, MORF4L2, MPDU1, MRPL20, MRPL4, MRPL53, MRPS16, MRPS25, MVD, MZB1, NADK, NAPRT, NDUFA10, NFKB2, NGLY1, NGRN, NIPSNAP3A, NONO, NOP2, NOP53, NSD2, NUDT8, NUP160, OCIAD1, OGA, P4HB, PABPC4, PANK2, PAXX, PDCD11, PDIA3, PIEZO1, PIGO, PIM3, PMPCB, POLR1H, POMGNT1, PPP1R10, PPP1R18, PPP1R35, PPP6R2, PRPF19, PRRC2A, PRRC2C, PSMB10, PSMB4, PSMB8, PSMD4, PTK2B, PYCR1, PYGL, QTRT1, RANBP1, RANGRF, RCC1, RCCD1, RESF1, RNF126, RPL10, RPL22, RPL31, RPL41, RPLP2, RPS2, RPS8, RSAD1, RUVBL2, SAFB2, SCAMP3, SEH1L, SETDB1, SGSM3, SLAMF7, SLC1A4, SLC20A1, SLC25A11, SLC25A3, SLC25A39, SLC29A2, SLC2A5, SLC50A1, SLC75A1, SMG5, SMPD2, SNW1, SNX17, SNX5, SPHK1, SRPK1, STAT6, STK4, SUV39H2, TAF15, TAF1C, TAF1D, TMC6, TMC8, TONSL, TOR2A, TPP2, TRABD, TRABD2A, TRAF7, TRIM41, TRIP12, TUFM, U2SURP, UAP1, UBAP2L, VARS1, VPS51, WRAP53, XPNPEP1, YDJC, ZRANB2

Column: Table3.XLSX-Groups-elements
Caption: Click here for additional data file
Genes (315): ABHD14B, ABHD17A, ACAP1, ACIN1, ACO2, ACTB, ACTG1, ACTR1B, AFMID, AKAP8L, AKR1A1, ANAPC16, ANAPC7, ANKZF1, ANTKMT, AP1B1, APEX1, ARF6, ARFIP2, ARHGAP4, ARHGEF12, ARHGEF2, ARL6IP4, ATF4, ATF6B, ATG2A, ATIC, ATP13A2, ATP5F1D, ATP8B2, AUP1, BCL2L12, BLTP2, C11orf98, CAV1, CCNI, CDC123, CDCA5, CDCA8, CDK10, CGGBP1, CHD1L, CHD3, CHD4, CHKB, CHMP2A, CIAO1, CLPP, CLPTM1L, CLUH, COA6, COLGALT1, COMMD3-BMI1, CSAG1, CSNK1E, CSTF3, CTAG2, CTNNB1, CUTC, DAP3, DCXR, DENND4B, DGKZ, DNAJC4, DONSON, DPP7, EEF1D, EIF2D, EIF3A, EIF3B, EIF4A1, EIF4E, EIF5A, EIF6, ELOVL6, EML2, ENKD1, F12, FAM32A, FAM3A, FARP1, FASN, FBH1, FBXW5, FDPS, FEN1, FGFR3, FLAD1, FNBP1, FXR1, GCN1, GLG1, GLS, GMFG, GNAS, GPAA1, GPC1, GRINA, GRSF1, GYS1, HELLS, HGH1, HMGA1, HNRNPA2B1, HNRNPC, HNRNPD, HNRNPL, HNRNPUL1, HP1BP3, HSPH1, HTT, IARS1, IDH3G, IFI16, IFRD2, IL32, INPP5F, IRAK1, ITGAL, ITPR3, KAT8, KNSTRN, L3MBTL2, LAMP1, LARGE2, LDLR, LETMD1, LIME1, LRPPRC, LSS, MAF1, MAP4K1, MAP7D1, MATR3, MBD1, MFNG, MFSD11, MFSD12, MIB2, MICAL1, MLEC, MLLT6, MLST8, MORF4L2, MPDU1, MRPL20, MRPL4, MRPL53, MRPS12, MRPS16, MRPS24, MRPS25, MVD, MYBL1, MYBPC2, MZB1, NABP2, NADK, NAPRT, NBEAL1, NDUFA10, NFATC2IP, NFKB2, NGLY1, NGRN, NIPSNAP3A, NONO, NOP2, NOP53, NOP56, NSD2, NUDT22, NUDT8, NUP160, OCIAD1, OGA, P4HB, PABPC4, PANK2, PAXX, PDCD11, PDIA3, PIEZO1, PIGO, PIM3, PLD4, PLPP5, PMPCB, PNKP, POLR1H, POMGNT1, PPDPF, PPP1R10, PPP1R18, PPP1R35, PPP6R2, PRP4K, PRPF19, PRRC2A, PRRC2C, PSENEN, PSMB10, PSMB4, PSMB8, PSMD11, PSMD4, PTK2B, PTOV1, PYCR1, PYGL, QTRT1, RAB24, RANBP1, RANGRF, RAVER2, RBM10, RCC1, RCCD1, RESF1, REX1BD, RFC4, RNF126, RPL10, RPL13, RPL22, RPL23A, RPL24, RPL31, RPL36, RPL41, RPLP2, RPS11, RPS2, RPS27, RPS27A, RPS8, RSAD1, RUFY3, RUVBL2, SAFB2, SCAMP3, SCRIB, SDF4, SEH1L, SETDB1, SGSM3, SLAMF7, SLC1A4, SLC20A1, SLC25A11, SLC25A28, SLC25A3, SLC25A39, SLC29A2, SLC2A5, SLC38A10, SLC38A5, SLC39A4, SLC50A1, SLC75A1, SLC7A6, SMG5, SMPD2, SNW1, SNX17, SNX5, SPHK1, SRPK1, STAT6, STING1, STK4, SUV39H2, TAF10, TAF15, TAF1C, TAF1D, TAPBP, TEDC1, TES, THAP5, TIMM17B, TINF2, TMC6, TMC8, TNFRSF18, TOMM40, TONSL, TOR2A, TPP2, TRABD, TRABD2A, TRAF7, TRIM41, TRIP12, TRIR, TRPT1, TUFM, U2SURP, UAP1, UBAP2L, UBE2G2, UBR5, UQCC4, VARS1, VPS25, VPS28, VPS51, WBP1, WRAP53, XPNPEP1, YDJC, ZBTB35, ZNF226, ZRANB2, ZWINT
